Paper: PMC9983160
Source: Rummagene, which extracts columns of genes from supplementary tables. Genes are given as human symbols even where the study used another organism, and not in the table's order.

Column: 12864_2023_9206_MOESM8_ESM.xlsx-Table_S6_Significant_SNPs-Unnamed_7
Caption: Additional file 8. Figure S1
Genes (70): ASCC2, BCR, BICDL1, C1QA, CABIN1, CCDC60, CCNL1, CHEK2, COPG2, DCPS, DDX51, DERL3, EIF2A, EIF4ENIF1, EIF5A2, EPHA8, EPHB2, ESS2, FAM222A, FBXW8, FNDC3B, GPR160, GRK3, GUCD1, HORMAD2, HSPB8, IQCJ, KIRREL3, KSR2, LACTBL1, LRRC34, LRRC75B, MECOM, MFSD1, MINDY4B, MMP11, MSI1, MTMR3, MYO18B, OPCML, PATZ1, PITPNB, PPIH, PPM1L, PRKCI, PXN, RAB35, RNF185, ROBO3, RPH3A, RSPH14, RSRC1, SGSM1, SIRT4, SMARCB1, SMPD4, SNRPD3, SPPL3, SSR3, SUDS3, TAOK3, TNC, TNFRSF8, TNIK, TPCN1, TTC28, UBE3B, UPB1, VEPH1, ZBTB44
